Source: Rummagene, which extracts columns of genes from supplementary tables. Genes are given as human symbols even where the study used another organism, and not in the table's order.

Genes (508): ABCA1, ABCC3, ABCG2, ABL1, ABL2, ACSL6, ACVR1B, ADA, ADCY9, ADGRA2, ADGRB3, ADM, AGAP2, AKT1, AKT2, AKT3, ALK, AMER1, ANAPC5, APC, APC2, APEX1, AR, ARAF, ARFRP1, ARID1A, ARID1B, ARID2, ASXL1, ATM, ATR, ATRX, AURKA, AURKB, AXIN1, AXL, BAP1, BARD1, BAX, BCL11A, BCL2, BCL2L1, BCL2L2, BCL3, BCOR, BCORL1, BCR, BIRC3, BIRC5, BIRC6, BLM, BMP4, BMPR1A, BRAF, BRCA1, BRCA2, BRD4, BRIP1, BTG1, BTK, BUB1B, CARD11, CARM1, CAV1, CBFA2T3, CBFB, CBL, CCN6, CCND1, CCND2, CCND3, CCNE1, CD274, CD40LG, CD44, CD79A, CD79B, CDC25A, CDC42, CDC73, CDH1, CDK12, CDK2, CDK4, CDK6, CDK7, CDK8, CDKN1A, CDKN1B, CDKN2A, CDKN2B, CDKN2C, CDKN2D, CDX2, CEBPA, CERK, CHD2, CHD4, CHEK1, CHEK2, CHN1, CIC, CLTC, COL1A1, CREBBP, CRKL, CRLF2, CSF1R, CSMD3, CSNK1G2, CTCF, CTNNA1, CTNNB1, CUL3, CYLD, CYP19A1, CYP1B1, DAXX, DDB2, DDIT3, DDR2, DGKB, DGKG, DGKI, DGKZ, DICER1, DIRAS3, DNMT1, DNMT3A, DNMT3B, DOT1L, DPYD, E2F1, EGF, EGFR, ELOVL2, EMSY, ENPP2, EP300, EP400, EPHA2, EPHA3, EPHA5, EPHA7, EPHA8, EPHB1, EPHB2, EPHB4, EPHB6, EPO, ERBB2, ERBB3, ERBB4, ERCC1, ERCC2, ERCC3, ERCC4, ERCC5, ERCC6, ERG, ERRFI1, ESR1, ESR2, ETS2, ETV4, EWSR1, EXT1, EXT2, EZH2, FANCA, FANCC, FANCD2, FANCE, FANCF, FANCG, FANCL, FAS, FAT1, FBXW7, FES, FGF10, FGF14, FGF19, FGF23, FGF3, FGF4, FGF6, FGFR1, FGFR2, FGFR3, FGFR4, FH, FHIT, FLCN, FLNC, FLT1, FLT3, FLT4, FN1, FOS, FOXL2, FOXO1, FOXO3, FOXP1, FRS2, FUBP1, FURIN, GAB1, GABRA6, GATA1, GATA2, GATA3, GATA4, GATA6, GID4, GLI1, GMPS, GNA11, GNA13, GNAQ, GNAS, GPC3, GRB2, GRIN2A, GRM3, GSK3B, GSTT1, H3-3A, HDAC1, HDAC2, HDAC3, HDAC4, HGF, HIF1A, HMGA1, HNF1A, HOXA9, HOXD11, HRAS, HSD3B1, HSP90AA1, ICAM1, IDH1, IDH2, IFNG, IGF1R, IGF2, IGF2R, IGFBP3, IKBKE, IKZF1, IL2, IL2RA, IL7R, INHBA, INPP4B, INSR, IRF2, IRF4, IRS1, IRS2, ITGB3, JAK1, JAK2, JAK3, JUN, KALRN, KAT2B, KAT6A, KAT6B, KDM5A, KDM5C, KDM6A, KDR, KEAP1, KEL, KIT, KLF6, KLHL6, KMT2A, KMT2C, KMT2D, KRAS, LAMA1, LAMP1, LDHA, LMO1, LMO2, LRP1B, LTBP1, LYN, LZTR1, MAGI2, MAP2K1, MAP2K2, MAP2K4, MAP3K1, MAPK1, MAPK3, MAPK9, MCL1, MDM2, MDM4, MECOM, MED12, MEF2B, MEN1, MET, MINPP1, MITF, MLH1, MPL, MRE11, MSH2, MSH6, MST1R, MTOR, MUC1, MUTYH, MYC, MYCL, MYCN, MYD88, MYH9, NAV3, NBN, NCOA2, NF1, NF2, NFE2L2, NFKBIA, NKX2-1, NOS2, NOS3, NOTCH1, NOTCH2, NOTCH3, NPM1, NR3C1, NRAS, NSD1, NTRK1, NTRK2, NTRK3, NUP214, NUP93, PAFAH1B2, PAK3, PAK5, PALB2, PARP1, PARP2, PAX5, PBRM1, PCNA, PDCD1LG2, PDGFA, PDGFB, PDGFRA, PDGFRB, PDK1, PGR, PIGS, PIK3C2B, PIK3C3, PIK3CA, PIK3CB, PIK3CD, PIK3CG, PIK3R1, PIK3R2, PLCB1, PLCG1, PLCG2, PML, PMS2, POLD1, POLE, PPARA, PPARG, PPARGC1A, PPP1R13L, PPP1R3A, PPP2CB, PPP2R1A, PPP2R1B, PPP2R2B, PRDM1, PREX2, PRKAR1A, PRKCA, PRKCG, PRKCI, PRKCZ, PRKDC, PRKN, PRSS8, PTCH1, PTCH2, PTEN, PTGS2, PTK2, PTPN11, PTPRB, PTPRC, PTPRD, PTPRF, QKI, RAC1, RAD50, RAD51, RAD51B, RAF1, RANBP2, RARA, RB1, RBM10, RET, RHEB, RHOA, RICTOR, RNF43, ROS1, RPS6KA1, RPS6KA2, RPS6KB1, RPTOR, RUNX1, RUNX1T1, SDHA, SDHB, SDHC, SDHD, SETD2, SF3B1, SHC1, SKP2, SLIT2, SMAD2, SMAD3, SMAD4, SMARCA4, SMARCB1, SMO, SNCAIP, SNCG, SOCS1, SOCS2, SOS1, SOX10, SOX2, SOX9, SP1, SPEN, SPOP, SPRY2, SPTA1, SRC, STAG2, STAT3, STAT4, STK11, SUFU, SYK, TAF1, TAL1, TBX3, TCF12, TCF3, TEK, TENT5C, TERT, TET2, TFE3, TGFB3, TGFBR1, TGFBR2, THBS1, TK1, TLX1, TNFAIP3, TNFRSF14, TNK2, TOP1, TOP2A, TP53, TP73, TPM3, TPO, TPR, TRRAP, TSC1, TSC2, TSHR, U2AF1, VDR, VEGFA, VEGFD, VHL, WRN, WT1, XPA, XPC, XPO1, ZBTB2, ZNF217, ZNF331, ZNF703
Column: oncotarget-10-5755-s002.xlsx-Sheet1-gene
Caption: the TR (n=8) cells. A total of 239 single nucleotide variants (SNVs) were identified (**Supplementary File 1**)

Genes (149): ABCA1, ABL2, ACSL6, ADA, ALK, ANAPC5, AR, ARAF, BCR, BIRC3, BRAF, BRCA2, CARD11, CAV1, CBFA2T3, CBL, CCND1, CCND2, CCNE1, CD79A, CDC42, CDH1, CDK2, CDK6, CDKN1B, CHD2, CHD4, CHEK2, CREBBP, CRKL, CSMD3, CTNNA1, CTNNB1, CUL3, CYP19A1, DDR2, DNMT1, DNMT3A, DNMT3B, EGFR, EP300, EP400, EPHA7, EPHB4, EPHB6, ERBB4, ERCC3, ERCC5, ERCC6, ERG, ETFRF1, ETS2, FANCA, FANCD2, FANCE, FAT1, FES, FGF3, FGFR4, FH, FIP1L1, FLNC, FLT4, FOXO1, FOXO3, GAB1, GABRA6, GABRR1, GATA6, GNAS, GRM3, GSK3B, HDAC1, HIF1A, IGF2, IGF2R, IKZF1, IL7R, INPP4B, INSR, IRF4, JAK2, KALRN, KAT2B, KAT6B, KCP, KEAP1, KMT2A, KMT2C, LAMA1, LRP1B, LZTR1, MEF2B, MEN1, MMRN2, MPL, MTOR, MUC1, MYH9, NAV3, NF1, NF2, NOS2, NOS3, NOTCH2, NOTCH3, NTRK1, NTRK2, PARP1, PARP2, PAX5, PDCD1LG2, PDGFRB, PIGS, PIK3C2B, PIK3CA, PIK3R1, POLE, PPP2R2B, PRKCG, PRKCZ, PTCH2, PTGS2, PTK2, PTPRB, PTPRD, PTPRF, RAC1, RAD50, RAD51B, RAF1, RHOA, RPS6KA2, RUNX1T1, SETD2, SLIT2, SMO, SPEN, TEK, TET2, TGFB3, TPM3, TRRAP, TSC2, VCP, VEGFA, VHL, WT1, XPA
Column: oncotarget-10-5755-s003.xlsx-Sheet1-Hugo_Symbol
Caption: genes including a single, clonal copy loss of PTEN in all 8 resistant samples (**Supplementary File 2**)

Genes (148): ABCA1, ABL2, ACSL6, ADA, ALK, ANAPC5, AR, ARAF, BCR, BIRC3, BRAF, BRCA2, CARD11, CAV1, CBFA2T3, CBL, CCND1, CCND2, CCNE1, CD79A, CDC42, CDH1, CDK2, CDK6, CDKN1B, CHD2, CHD4, CHEK2, CREBBP, CRKL, CSMD3, CTNNA1, CTNNB1, CUL3, CYP19A1, DDR2, DNMT1, DNMT3A, DNMT3B, EGFR, EP300, EP400, EPHA7, EPHB4, EPHB6, ERBB4, ERCC3, ERCC5, ERCC6, ERG, ETFRF1, ETS2, FANCA, FANCD2, FANCE, FAT1, FES, FGF3, FGFR4, FH, FIP1L1, FLNC, FLT4, FOXO1, FOXO3, GAB1, GABRA6, GABRR1, GATA6, GNAS, GRM3, GSK3B, HDAC1, HIF1A, IGF2, IGF2R, IKZF1, IL7R, INPP4B, INSR, IRF4, JAK2, KALRN, KAT2B, KAT6B, KCP, KEAP1, KMT2A, KMT2C, LAMA1, LRP1B, LZTR1, MEN1, MMRN2, MPL, MTOR, MUC1, MYH9, NAV3, NF1, NF2, NOS2, NOS3, NOTCH2, NOTCH3, NTRK1, NTRK2, PARP1, PARP2, PAX5, PDCD1LG2, PDGFRB, PIGS, PIK3C2B, PIK3CA, PIK3R1, POLE, PPP2R2B, PRKCG, PRKCZ, PTCH2, PTGS2, PTK2, PTPRB, PTPRD, PTPRF, RAC1, RAD50, RAD51B, RAF1, RHOA, RPS6KA2, RUNX1T1, SETD2, SLIT2, SMO, SPEN, TEK, TET2, TGFB3, TPM3, TRRAP, TSC2, VCP, VEGFA, VHL, WT1, XPA
Column: oncotarget-10-5755-s003.xlsx-Sheet1-Ensembl_Gene
Caption: genes including a single, clonal copy loss of PTEN in all 8 resistant samples (**Supplementary File 2**)

Paper: PMC6791388
